Paper: PMC2708931
Gene lists read by software from the paper's tables and supplementary files (Rummagene). Names were converted to human gene symbols, whatever the organism studied; row order is not kept.

Column: bj4210029.nxml--Unnamed_0
Caption: in a 96-well format. The abbreviations for each kinase are defined in legend to **Table 1**  Effect of Ku-0063794 on 76 protein kinasesResults are presented as percentage of kinase activity compared with control incubations, in which Ku-0063794 was omitted. Protein kinases were assayed as described in the Materials and methods section. The results are an average of a triplicate determination±S.D. Asterisks indicate inhibition of >2-fold. Abbreviations not defined in main text: BRSK, brain-specific kinase; BTK, Bruton's tyrosine kinase; CaMK1, calmodulin-dependent kinase; CaMKK, CaMK kinase; CDK, cyclin-dependent kinase; CHK, checkpoint kinase; CK1, casein kinase 1; CSK, C-terminal Src kinase; DYRK, dual-specificity tyrosine-phosphorylated and regulated kinase; EF2K, elongation-factor-2 kinase; EPH, ephrin; FGF-R, fibroblast growth factor receptor; GSK3, glycogen synthase kinase 3; HIPK, homeodomain-interacting protein kinase; IGF1R, IGF1 receptor; IKK, inhibitory κB kinase; IR, insulin receptor; IRR, insulin-related receptor; JNK, c-Jun N-terminal kinase; Lck, lymphocyte cell-specific protein tyrosine kinase; MAPKAP-K, MAPK-activated protein kinase; MARK, microtubule-affinity-regulating kinase; MELK, maternal embryonic leucine-zipper kinase; MKK1, MAPK kinase-1; MLCK, smooth muscle myosin light-chain kinase; MNK, MAPK-integrating protein kinase; MSK, mitogen- and stress-activated protein kinase; MST, mammalian homologue Ste20-like kinase; NEK, NIMA (never in mitosis in Aspergillus nidulans)-related kinase; PAK, p21-activated protein kinase; PHK, phosphorylase kinase; PIM, provirus integration site for Moloney murine leukaemia virus; PKA, cAMP-dependent protein kinase; PKD, protein kinase D; PLK, polo-like kinase; PRAK, p38-regulated activated kinase; PRK, protein kinase C-related kinase; ROCK, Rho-dependent protein kinase; SRPK, serine-arginine protein kinase; SYK, spleen tyrosine kinase; TBK1, TANK-binding kinase 1; VEGFR, vascular endothelial growth factor receptor; YES1, Yamaguchi sarcoma viral oncogene homologue 1. n.d., not determinedKinaseMLCKMNK1MNK2αMSK1MST2MST4NEK2ANEK6p38α MAPKp38β MAPKp38γ MAPKp38δ MAPKPAK4PAK5PAK6PDK1PhKγ1PIM1PIM2PIM3PKAPKCαPKCζPKD1PLK1PRAKPRK2ROCKIIRSK1RSK2S6K1SGK1SrcSRPK1SYKTBK1VEGFRYES1
Genes (20): BTK, MAPK1, MAPK15, DYRK2, MELK, IGF1R, LCK, CHEK1, MARK3, MAPK3, CSK, INSR, MAPKAPK2, BRSK2, CAMK1, MAP2K1, HIPK2, INSRR, CHEK2, DYRK3

Column: bj4210029.nxml--Percentage_of_activity_remaining_1
Genes (26): PAK5, PLK1, PIM1, SRPK1, SGK1, NEK2, RPS6KA5, MAPKAPK5, SYK, STK26, PDK1, STK3, NEK6, RPS6KA3, KDR, MKNK1, YES1, RPS6KB1, PAK6, PIM2, TBK1, RPS6KA1, PKD1, PKN2, PIM3, PAK4
